Paper: PMC6406998
Gene lists read by software from the paper's tables and supplementary files (Rummagene). Names were converted to human gene symbols, whatever the organism studied; row order is not kept.

Column: animals-09-00044.nxml--Convenience_Euthanasia_Scenarios_with_External_Pressure_for_Euthanasia
Genes (8): ATP5PF F10 F2 F3 F5 F7 F8 F9
